Paper: PMC9021821
Gene lists read by software from the paper's tables and supplementary files (Rummagene). Names were converted to human gene symbols, whatever the organism studied; row order is not kept.

Column: Data_Sheet_1.docx-0-Gene
Caption: the primers by themselves and the primers were synthesized by Xi'an Qingke Biology Company (**Supplementary Table 1**)  Click here for additional data file
Genes (6): ACTB, GAPDH, IFRD1, MSTN, MYL2, PPARD
